Paper: PMC9528698 (part 8 of 51)
Source: Rummagene, which extracts columns of genes from supplementary tables. Genes are given as human symbols even where the study used another organism, and not in the table's order.

Column: NIHMS1835045-supplement-Supp_table_20_9.xlsx-PVneg_control-Gene
Genes (1008): ABAT, ABCA10, ABCA3, ABCC5, ABCC9, ABI3BP, ABLIM1, ACACB, ACSF2, ACYP2, ADAM23, ADAP2, ADD1, ADD3, ADGRA3, ADGRD1, ADGRL2, ADRA1B, AFAP1L2, AFDN, AFF1, AFF3, AGAP1, AGAP9, AGMO, AGO4, AGPS, AK3, AKAP11, AKAP13, AKT2, AKT3, ALCAM, ALDH5A1, ALG13, ALPK1, ANAPC4, ANGEL2, ANK2, ANKAR, ANKFY1, ANKRD10, ANKRD11, ANKRD29, ANKRD36C, ANKRD44, ANKRD6, ANKS1A, ANO1, ANO2, ANOS1, ANTXR1, ANTXR2, ANXA4, AOPEP, APLF, APPBP2, ARHGAP10, ARHGAP12, ARHGAP18, ARHGAP21, ARHGAP22, ARHGAP25, ARHGAP26, ARHGEF26, ARHGEF28, ARHGEF6, ARHGEF7, ARL15, ARL6, ARMC2, ARMH4, ASAP1, ASAP2, ATF7IP, ATG2B, ATOSA, ATP10A, ATP10D, ATP2B1, ATP9A, ATPAF1, ATXN7L1, AUH, AUTS2, B4GALNT3, BABAM2, BACH2, BAZ2B, BBS2, BBS9, BBX, BCAS3, BCKDHB, BCL2, BEND7, BICC1, BICD1, BICRAL, BLTP1, BMP4, BMP5, BMP6, BMPR2, BNIP3L, BOC, BORCS5, BPTF, BRD8, BTBD8, BTBD9, BTN3A1, BTN3A3, BTRC, C11orf58, C1orf198, C1orf21, C2CD5, C5, C9orf153, CAAP1, CACHD1, CACNA2D1, CADM1, CADM2, CAMK1D, CAPS2, CARMIL1, CARS2, CASK, CASS4, CASTOR2, CATSPERG, CATSPERT, CBX7, CBY1, CC2D2A, CCDC102B, CCDC125, CCDC146, CCDC149, CCDC171, CCDC30, CCDC7, CCDC88A, CCDC93, CCND3, CCNG2, CD109, CD163, CD47, CDC14B, CDC42BPA, CDH13, CDHR3, CDKL5, CDNF, CELF2, CEP112, CEP120, CEP126, CEP152, CEP192, CEP290, CFAP70, CFH, CFLAR, CHD6, CHN1, CHRDL1, CHST7, CHSY3, CILK1, CIMIP6, CLASP1, CLASP2, CLEC2D, CLIC2, CLIC6, CMC1, CMYA5, CNBD1, CNKSR2, CNKSR3, CNNM2, CNTRL, COBLL1, COL14A1, COL21A1, COL22A1, COL24A1, COL4A1, COL4A5, COL8A1, COLGALT2, CORIN, CPAMD8, CPEB2, CPEB3, CPED1, CPPED1, CPQ, CPXM2, CRACD, CRADD, CREB5, CREBBP, CREBRF, CRELD1, CRISPLD1, CROCC, CRPPA, CRY2, CRYBG3, CSAD, CSGALNACT1, CSNK1G1, CSRNP3, CTDSPL, CUBN, CUL4B, CUL9, CYLD, CYP19A1, CYP27A1, CYTH3, DAAM2, DCDC2C, DDAH1, DDX17, DDX59, DDX60, DDX60L, DENND1A, DENND4C, DENND5B, DGLUCY, DICER1, DIP2C, DLC1, DLG2, DMKN, DMTF1, DMXL1, DNAAF9, DNM1, DOCK1, DOCK11, DOCK9, DOK5, DOK6, DOP1A, DPYD, DPYSL3, DROSHA, DST, DTWD2, DUOXA1, DUSP19, DYNC2LI1, DYRK2, DZIP1, EBF1, EBF2, ECHDC2, EDA, EDIL3, EEF2K, EEIG2, EFCAB6, EFR3A, EHBP1L1, EIF2AK2, ELAPOR2, ELMO1, ENC1, ENOX1, ENOX2, ENTREP1, EPB41L1, EPB41L4A, EPC2, EPHA3, EPS15, EPSTI1, ERAP2, ESR1, ESYT2, ETV1, EVA1C, EVC, EVC2, EVL, EXOC2, EXOC6B, EXT1, EZH1, FAAH2, FAM110B, FAM111A, FAM117B, FAM13A, FAM20A, FARP1, FARS2, FAT4, FAXDC2, FBXL20, FBXO32, FBXO42, FBXW4, FCHO2, FER, FGD4, FGD5, FGF14, FGFR1OP2, FIG4, FIGN, FLI1, FLRT2, FMNL2, FMNL3, FMO4, FMR1, FNBP1, FNDC1, FNIP2, FOS, FOSB, FOXN3, FOXO3, FOXP1, FOXP2, FREM1, FRY, FTO, FUT8, GAB1, GABPB2, GALC, GALNT10, GALNT11, GALNT18, GALNT7, GALNT8, GANC, GAREM1, GAS2, GATA6, GCH1, GDPD5, GHR, GKAP1, GLCCI1, GLI1, GLI3, GLIPR1L2, GLIS1, GLIS3, GLT8D2, GLYATL2, GNAI1, GNAL, GNB5, GNRH1, GOLGA6L9, GOLGA8N, GOLGB1, GPCPD1, GPI, GPLD1, GPR137B, GPRASP1, GPRC5B, GPS1, GPT2, GSDME, GULP1, H1-3, HACE1, HAPLN1, HBP1, HDAC4, HEATR5A, HECTD4, HEMK1, HERC1, HERC3, HERC6, HERPUD2, HIBADH, HLTF, HMBOX1, HMCN1, HMGCLL1, HMGN5, HOXB3, HP1BP3, HPS3, HSD17B11, HSD17B4, HTR2A, HTR4, IDS, IFI44, IFI44L, IFIH1, IFT74, IGF1R, IKZF2, IL16, IMMP2L, INPP4A, INSR, INTS3, INVS, IPO11, IQGAP2, IQSEC1, IQSEC3, IRF2, IRS1, IRS2, ITGA1, ITGA2, ITGB8, ITGBL1, ITPR3, ITSN1, JAK2, JAM2, JCAD, JMJD1C, JUN, KALRN, KAT2B, KAT6B, KATNAL1, KCNG2, KCNMA1, KCNN3, KCNQ3, KCNS3, KCNT2, KCTD3, KCTD8, KDM3A, KDM6A, KIAA0586, KIAA1614, KIDINS220, KIF13A, KIF13B, KIF3C, KIFAP3, KIRREL3, KLC1, KLF12, KLF7, KLHDC1, KLHDC4, KLHL13, KLHL27, KLHL29, KLHL3, KRCC1, LAMA3, LAMB1, LANCL1, LCAT, LDB1, LDB2, LDLRAD4, LEF1, LEPR, LHFPL6, LIMCH1, LMF1, LMO7, LONRF2, LPAR1, LPXN, LRBA, LRCH1, LRFN5, LRMDA, LRRC34, LRRC37B, LRRC4C, LRRK2, LTBP1, LUC7L, MACF1, MAF, MAGI2, MALRD1, MAMDC2, MAML3, MAN2A1, MAP2, MAP2K5, MAP3K3, MAP3K4, MAP3K5, MAP3K7, MAPK1, MAPK10, MAPK8, MARCHF8, MARF1, MARK1, MARVELD1, MASP1, MAU2, MBNL2, MBOAT1, MBTPS1, MC1R, MDFIC, MED13L, MEIS2, MEOX2, METTL24, METTL25, MGMT, MICU1, MITF, MLLT3, MLLT6, MME, MMP16, MMP24OS, MNAT1, MOB3B, MOXD1, MPDZ, MPPED2, MRNIP, MSH2, MSH4, MTARC2, MTMR1, MTMR12, MTMR14, MTSS1, MTURN, MTUS1, MVB12B, MX1, MX2, MXD4, MXI1, MYCBP2, MYEF2, MYO15B, MYO1D, N4BP2L1, NAALADL2, NAB1, NALF1, NAP1L1, NBEA, NBPF11, NBPF12, NBR1, NCAM1, NCKAP5, NCKIPSD, NCOA2, NCOR2, NDC80, NDE1, NEDD4, NEK1, NEK11, NEO1, NFASC, NFIA, NFKBIZ, NHS, NHSL1, NIBAN1, NIN, NINJ2, NISCH, NKAIN3, NLRC5, NLRP1, NMNAT3, NOX4, NPAS3, NPIPA1, NPIPB5, NPPB, NREP, NRK, NRXN3, NT5C2, NTM, NTRK2, NUB1, NUBPL, NYNRIN, OAS2, OFD1, OGA, OSBPL10, OSBPL1A, OSBPL6, OTUD7A, P2RY12, PAM, PAPLN, PAPOLA, PAPPA, PAPSS1, PARD3, PARD3B, PARP4, PARP9, PBX1, PBX3, PCDH9, PCED1B, PCM1, PCMTD1, PCMTD2, PCNX2, PCOLCE2, PCSK6, PDCD4, PDE3A, PDE4D, PDE5A, PDE7B, PDGFD, PDZD2, PDZD4, PDZRN3, PELI1, PENK, PHF21A, PHF21B, PHIP, PHLDA1, PHLPP1, PI16, PIGZ, PIK3C3, PIK3CA, PIP4K2A, PITPNM2, PIWIL4, PKD2, PKN2, PKP4, PLA2R1, PLAGL1, PLCB4, PLCE1, PLCG2, PLEKHA1, PLEKHA2, PLEKHA5, PLEKHG1, PLEKHH2, PLEKHM3, PLGRKT, PLSCR4, PLXDC2, PLXNA2, PM20D2, PNPLA7, POC1B, PODN, PODNL1, POGZ, POLA1, PPFIBP1, PPFIBP2, PPP2R1B, PPP2R5C, PPP3CA, PRELID2, PREPL, PREX2, PRICKLE2, PRIMPOL, PRKAR1B, PRKAR2B, PRKCE, PRKCH, PRKX, PRMT7, PRR16, PRRG4, PRTG, PSMF1, PTEN, PTK2B, PTPN13, PTPN3, PTPN4, PTPN9, PTPRF, PTPRM, PTPRT, PXDNL, PXK, QTMAN, RAB11FIP3, RABGAP1, RAD21, RAD51B, RAD52, RADIL, RALBP1, RALGAPA1, RALGAPA2, RAP1GAP2, RAPGEF2, RAPGEF5, RASA2, RB1CC1, RBCK1, RBM41, RBMS1, RBMS3, REPS1, RERE, RETREG3, RFTN2, RFX3, RGL1, RGS11, RHOBTB3, RIMKLB, RIN2, RNF115, RNF130, RNF150, RNF213, RNF217, ROBO1, ROR1, RORA, RPRD2, RPS6KA5, RSAD2, RUFY3, RUNX1T1, RXRA, RYR3, SAMD5, SAMD9L, SCAPER, SCARA3, SCGB2B2, SCN7A, SCN9A, SCNN1D, SCUBE2, SEMA5A, SEMA6D, SENP7, SEPTIN11, SERGEF, SERPINB9, SERTAD2, SESN1, SESN3, SETBP1, SEZ6L, SFPQ, SFT2D2, SGIP1, SGK3, SGMS1, SH3BGRL, SH3RF3, SH3YL1, SHANK3, SHC2, SHROOM3, SIN3B, SIPA1L1, SKI, SLAIN2, SLC10A6, SLC12A6, SLC15A2, SLC22A15, SLC35E3, SLC35F5, SLC39A10, SLC41A2, SLC44A1, SLC44A5, SLC4A4, SLC9A9, SLCO3A1, SLFN12L, SLIT3, SLX4IP, SMAD4, SMARCA2, SMARCAL1, SMOC2, SNCAIP, SNTB1, SORBS1, SORCS1, SORL1, SORT1, SOS2, SOX6, SP100, SP110, SPAST, SPECC1, SPEF2, SPESP1, SPIN1, SPINK13, SPPL3, SPRED2, SPTBN1, SPTLC3, SSBP2, SSC5D, SSX2IP, ST6GAL1, ST7, ST8SIA4, STAMBPL1, STAT1, STAT2, STIM1, STK39, STON2, STOX2, STX7, STXBP5, STYXL1, SULF1, SULT1C4, SVIL, SYNE1, SYNPO2, SYT17, SYTL3, TAFA5, TANC2, TAPT1, TBC1D1, TBC1D12, TBC1D15, TBC1D19, TBC1D32, TBCK, TBL1XR1, TBX15, TBX19, TBX5, TCF4, TCF7L2, TCP11L1, TCP11L2, TDRD10, TDRD3, TENM1, TENM4, TFDP2, TG, TGFB2, THBS4, THSD4, TIPARP, TLCD4-RWDD3, TLE4, TLL2, TLN2, TM7SF3, TMEM132C, TMEM135, TMEM144, TMEM260, TMEM50B, TMEM71, TNFRSF25, TNKS, TNRC6B, TNS3, TOP6BL, TP53BP1, TP53INP1, TP63, TPD52L1, TPK1, TRANK1, TRIM22, TRIM25, TRIO, TRMT1L, TSHZ2, TSKS, TSNARE1, TTBK2, TTC28, TTC7B, TTLL4, TXNDC16, TXNRD3, UACA, UBAP1L, UBE2E2, UBE4B, UBN2, UBXN2A, ULK2, UNKL, USF2, USP24, USP40, USP47, USP48, USP54, UTRN, VAV3, VGLL4, VPS13C, VPS41, VPS53, WASF2, WASHC3, WDFY2, WDFY4, WDR27, WDR33, WDR48, WDR59, WDTC1, WIPI2, WNK1, WNK2, WNT9A, XAF1, XG, XPO1, XRN1, YLPM1, YPEL2, YTHDC1, ZBTB16, ZBTB20, ZBTB4, ZBTB44, ZC3H12B, ZC3HAV1, ZC4H2, ZDHHC21, ZER1, ZFHX3, ZFHX4, ZFP30, ZMAT1, ZMIZ1, ZNF135, ZNF182, ZNF235, ZNF263, ZNF280D, ZNF292, ZNF365, ZNF382, ZNF385D, ZNF420, ZNF438, ZNF44, ZNF462, ZNF471, ZNF516, ZNF519, ZNF521, ZNF528, ZNF532, ZNF540, ZNF559-ZNF177, ZNF571, ZNF577, ZNF608, ZNF610, ZNF618, ZNF630, ZNF704, ZNF710, ZNF718, ZNF737, ZNF780B, ZNF782, ZNF793, ZNF827, ZNF846, ZNF91, ZNF98, ZRANB1, ZXDC

Column: NIHMS1835045-supplement-Supp_table_20_9.xlsx-RBM20_control-Gene
Genes (618): ABCA6, ABI3BP, ABLIM1, ACACB, ACSF2, ADAM32, ADAMTS5, ADCY2, ADD3, ADGRD1, ADRA1B, AFDN, AFF1, AFF2, AFF3, AGMO, AGO4, AGPS, AICDA, AKAP13, AKT3, ALDH3A2, ALG13, ANAPC4, ANGEL2, ANK2, ANKRA2, ANKRD28, ANKRD29, ANKRD36C, ANKRD6, ANKS1A, ANO2, ANTXR2, ANXA1, ANXA3, ANXA4, AOPEP, ARGLU1, ARHGAP10, ARHGAP12, ARHGAP18, ARHGAP21, ARHGAP26, ARHGEF26, ARHGEF6, ARID4A, ARID5B, ARL15, ARL17B, ARMC2, ARRDC2, ASAP2, ASPA, ATG2B, ATOSA, ATP10D, ATP9A, AUH, B3GALNT2, BACH2, BAIAP2L2, BBS2, BCKDHB, BCL7A, BDH2, BEND7, BICRAL, BMP4, BMP5, BMP6, BNIP3L, BOC, BPTF, BRD8, BTBD8, C1QTNF7, C2CD5, C9orf153, CAB39L, CACHD1, CALCOCO1, CAPS2, CARMIL1, CBX7, CCDC125, CCDC170, CCDC171, CCDC28A, CCDC7, CCDC88A, CCND3, CCNG2, CD200, CD47, CD99, CDC14A, CDC42BPA, CELF2, CENPC, CEP112, CEP126, CEP192, CEP95, CES1, CFAP96, CFH, CFLAR, CHST7, CIBAR1, CILK1, CIMIP6, CLEC2D, CLIC6, CMKLR2, CNBD1, CNKSR2, CNTN4, COBLL1, COL22A1, COL24A1, COL4A3, COL4A4, COL8A1, COLGALT2, COMP, CORIN, CP, CPE, CPEB3, CPED1, CPXM2, CRACD, CRBN, CREBRF, CRELD1, CRIM1, CRISPLD1, CRPPA, CRY2, CRYBG3, CSAD, CSRNP3, CTDSPL, CUL4B, CXCL13, CYBRD1, CYP19A1, CYP27A1, DACH1, DAPK1, DCAF6, DCDC2C, DDX17, DECR1, DENND1A, DENND4C, DENND5B, DERA, DHX40, DMTF1, DNAI4, DOCK11, DOCK5, DOCK9, DOK6, DPYSL3, DST, DUOXA1, DUSP19, DYNC2LI1, DYRK2, ECHDC2, ELAPOR2, ELMO1, ENOX2, EPOR, EPS15, ESR1, ESYT2, ETV1, EYA2, EZH1, FAM111A, FAM117B, FAM13A, FAM186A, FAT4, FAXDC2, FBLN5, FBXL20, FBXO3, FBXO32, FCHO2, FGD4, FGF14, FGFR1OP2, FIGN, FMNL2, FMOD, FNBP1, FOSB, FOXN3, FOXO3, FOXP1, FREM1, FRZB, GAB1, GALNT18, GAMT, GANC, GAREM1, GAS2, GATA6, GDF7, GHR, GLCCI1, GLDN, GLIS1, GLT8D2, GNAI1, GNB5, GNRH1, GPBAR1, GPCPD1, GPI, GPR137B, GPRASP1, GPRC5B, GPT2, GRB10, GSTM2, GULP1, HACE1, HAPLN1, HBA2, HBB, HBP1, HERC1, HERC3, HERPUD2, HEY1, HHIP, HLA-DMA, HLTF, HMGCLL1, HPS3, HSD17B11, HTR4, ICA1L, IFNGR1, IGF1R, IL16, INPP4A, INSR, INTU, IP6K2, IQGAP2, IRAK3, IRS1, IRS2, ITGA1, ITGA2, ITGB8, JAK1, JCAD, KALRN, KANSL1, KAT2B, KAT6B, KATNAL1, KBTBD12, KCNMA1, KCNQ3, KCNT2, KCTD3, KCTD8, KDM3A, KIAA0586, KIDINS220, KIF13A, KIF13B, KIF5C, KLC1, KLF12, KLF2, KLF3, KLHL24, KLRD1, LAMA3, LAMB1, LCA5, LCAT, LDAF1, LDLRAD4, LENG8, LEPR, LHFPL6, LIMCH1, LIPH, LMBR1L, LMLN, LMO7, LOXL1, LRRC34, LRRC37A2, LRRC37A3, LRRK2, LTBP2, LURAP1L, MAFK, MALRD1, MAMDC2, MAP2, MAP3K3, MAP3K5, MAP3K6, MAP4K3, MAPK11, MARCHF8, MARVELD1, MASP1, MBNL2, MBNL3, MBTPS1, MCF2L2, MDFIC, MED13L, MEF2A, MEIS2, MEOX2, METTL24, MFAP5, MIS18BP1, MISP3, MITF, MLLT3, MME, MOB3B, MTARC2, MTSS1, MTURN, MTUS1, MUSK, MXD4, MXI1, MYCBPAP, MYO1D, MYOZ1, MZF1, N4BP2L1, NALF1, NBEAL1, NBPF11, NBR1, NCKIPSD, NCOA2, NEDD4, NEO1, NFKBIZ, NHS, NIBAN1, NKAIN3, NLRP1, NOX4, NPAS3, NPIPA1, NREP, NRXN3, NTM, NYNRIN, OGA, OGFRL1, OGT, OMD, OSBPL9, OTUD7A, PAM, PAPLN, PARD3B, PARP4, PCMTD1, PCMTD2, PCOLCE2, PCSK6, PDCD4, PDGFA, PDK3, PDZD4, PENK, PHIP, PHKA1, PHLPP1, PI16, PIGZ, PIK3CA, PIK3IP1, PINK1, PIP4K2A, PKD2, PKN2, PLA2R1, PLAGL1, PLB1, PLCB4, PLCE1, PLEKHA1, PLEKHA2, PLEKHA5, PLEKHH2, PLEKHM3, PLS3, PLSCR4, PLXDC2, PLXNA2, PNPLA7, POC1B, PODNL1, PON2, PPFIBP2, PPM1B, PPP2R1B, PRCD, PRELP, PREX2, PRICKLE2, PRIMPOL, PRKCH, PRKX, PRPS1, PRR16, PRSS23, PRTG, PTPDC1, PTPN13, PTPN21, PTPN3, PTPN9, PWWP3B, QTMAN, RADIL, RALBP1, RANBP17, RANBP3L, RANBP9, RAPGEF2, RAPGEF5, RARB, RASSF4, RB1CC1, RECK, REPS1, RFTN2, RGCC, RGL1, RGL2, RGS11, RGS7BP, RHOBTB1, RHOBTB3, RIMS1, RIN2, RMND5A, RNF115, RNF130, RNF150, RNF213, RNF217, RPS6KA5, RSRP1, SAMD9L, SARAF, SCN7A, SCUBE2, SECISBP2L, SEPTIN11, SERPINB9, SESN1, SESN3, SETDB2, SEZ6L, SFRP4, SGIP1, SH3GLB2, SH3RF3, SHC2, SHOC1, SHROOM3, SIN3B, SIPA1L1, SIRT5, SLC10A6, SLC12A6, SLC15A2, SLC22A15, SLC25A27, SLC25A28, SLC25A45, SLC35E2B, SLC35E3, SLC38A6, SLC39A10, SLC44A1, SLC44A5, SLC46A3, SLC9A7, SMARCA2, SMC6, SMIM14, SNCAIP, SOCS2, SORBS1, SORL1, SORT1, SOS2, SPATA6, SPEF2, SPESP1, SPINK13, SPRED2, SPTBN1, SPTLC3, SSX2IP, ST8SIA4, STK17B, STK38, STON1-GTF2A1L, STX7, SULF1, SULT1C4, SVEP1, SWT1, SYNE1, SYNPO2, SYTL3, SYTL4, TAPT1, TBC1D12, TBC1D4, TBCK, TBX5, TCP11L2, TCTN1, TERF2IP, TFDP2, TGFB2, TIPARP, TLCD4-RWDD3, TLE4, TM7SF3, TMEM132C, TMEM135, TMEM144, TMEM185A, TMEM50B, TMT1A, TNFRSF25, TNS3, TOP6BL, TP53INP1, TP63, TPD52L1, TRIM22, TRIM23, TRMT1L, TSC22D1, TSC22D3, TTC12, TTC8, TXNIP, UACA, UBR2, ULK1, ULK2, USP24, USP40, USP53, USP54, UTRN, VPS26B, WASF2, WASL, WDR19, WNT9A, XAF1, XG, YPEL2, YPEL3, ZBTB16, ZBTB44, ZC3H12B, ZC3H6, ZFP30, ZMAT1, ZNF135, ZNF14, ZNF233, ZNF235, ZNF263, ZNF280D, ZNF326, ZNF365, ZNF385D, ZNF420, ZNF438, ZNF471, ZNF540, ZNF559-ZNF177, ZNF571, ZNF577, ZNF608, ZNF610, ZNF704, ZNF737, ZNF780B, ZNF793, ZNF827, ZSCAN18

Column: NIHMS1835045-supplement-Supp_table_20_9.xlsx-TTN_control-Gene
Genes (1086): ABAT, ABCA10, ABCA3, ABCA6, ABCC5, ABCC9, ABI3BP, ABLIM1, ABLIM3, ABTB3, ACACB, ACADSB, ACBD4, ACSF2, ACSM3, ACSS1, ACTC1, ACYP2, ADAM23, ADAMTS5, ADCY2, ADD3, ADGRD1, ADH4, ADRA1B, AFAP1L2, AFF1, AFF3, AGAP1, AGMO, AGO4, AGPS, AICDA, AIDA, AJAP1, AK5, AKAP13, AKAP7, AKT3, ALDH3A2, ALDH5A1, ALDH6A1, ALDH7A1, AMY2B, ANAPC10, ANGEL2, ANK2, ANKAR, ANKRA2, ANKRD10, ANKRD28, ANKRD29, ANKRD36C, ANKRD6, ANKS1A, ANO1, ANO2, ANOS1, ANP32A, ANTXR2, ANXA3, ANXA4, AOAH, AOPEP, APAF1, APBB2, APBB3, APPL2, ARHGAP10, ARHGAP12, ARHGAP18, ARHGAP21, ARHGAP25, ARHGAP26, ARHGAP33, ARHGEF26, ARHGEF28, ARHGEF6, ARHGEF7, ARHGEF9, ARID1B, ARID4A, ARID5B, ARL15, ARL17B, ARMC2, ARMH4, ARRDC2, ARSG, ASAP1, ASAP2, ATG10, ATG2B, ATL1, ATOSA, ATP10A, ATP10D, ATP6V1E2, ATP9A, ATXN1, ATXN3, AUH, B4GALNT3, BACH2, BAIAP2L2, BBS2, BBS9, BCAS3, BCKDHB, BCL2, BCL2L11, BCL7A, BEND7, BICC1, BICRAL, BLTP1, BMP4, BMP5, BMP6, BMPR2, BNIP3L, BOC, BPHL, BPTF, BRD8, BTBD8, BTBD9, C10orf90, C14orf132, C1QTNF7, C1orf21, C2CD5, C2orf76, C5, C9orf153, CABLES1, CACHD1, CADM1, CALCOCO1, CARMIL1, CASP6, CASTOR2, CAT, CATSPER2, CBX7, CCDC102B, CCDC125, CCDC146, CCDC171, CCDC191, CCDC28A, CCDC30, CCDC40, CCDC68, CCDC7, CCDC88A, CCDC92, CCND3, CCNG2, CCSAP, CD109, CD200, CD47, CD99, CDC14B, CDC42BPA, CDH13, CDH2, CDHR3, CDK15, CDK19, CDK6, CELF2, CENPC, CEP112, CEP120, CEP126, CEP192, CEP350, CEP95, CERS6, CETN3, CFAP70, CFH, CFLAR, CHD6, CHRFAM7A, CHST7, CILK1, CKB, CKM, CLASP1, CLASP2, CLCN4, CLIC6, CLMP, CMKLR2, CMYA5, CNBD1, CNKSR2, CNKSR3, CNNM3, CNTN4, CNTRL, COBLL1, COL14A1, COL21A1, COL22A1, COL24A1, COL4A1, COL4A2, COL4A3, COL8A1, COL9A2, COLEC12, COLGALT2, CORIN, CP, CPE, CPEB1, CPEB2, CPEB3, CPED1, CPOX, CPT1A, CPXM2, CRACD, CRADD, CREBL2, CREBRF, CRELD1, CRIM1, CRISPLD1, CRPPA, CRYBG3, CSAD, CSRNP3, CTBP2, CTDSPL, CTTNBP2, CUBN, CUL4B, CXCL13, CYBRD1, CYP19A1, CYP27A1, CYP8B1, CYS1, DAAM2, DAPK1, DCAF6, DCDC2C, DDAH1, DDX60, DEMA1, DENND1A, DENND4C, DENND5B, DENND6B, DERA, DES, DGKH, DHX40, DIP2C, DIPK1C, DLG2, DMTF1, DNAAF9, DNAH1, DNAI4, DNAJC6, DNER, DOCK1, DOCK10, DOCK11, DOCK5, DOCK9, DOK6, DPYD, DPYSL2, DPYSL3, DST, DTWD2, DTX4, DUOXA1, DUSP19, DYNC2LI1, DYRK2, DZIP1, EBF3, ECHDC2, EDIL3, EEF1A2, EEF2K, EEIG2, EFCAB6, EFCAB7, EFHD1, EFR3A, EGFR, EIF4E3, ELAPOR2, ELF1, ELMO1, EMILIN3, ENC1, ENOX1, ENOX2, ENPP1, ENTREP1, EPB41L1, EPB41L4A, EPHA3, EPS15, ERGIC1, ERRFI1, ESR1, ESYT2, ETV1, ETV5, EVA1C, EVC, EVL, EYA2, EZH1, FAM111A, FAM117B, FAM13A, FAM180A, FAM43B, FAM78B, FAM81A, FAM9B, FAT4, FAXDC2, FBF1, FBLN5, FBN2, FBXL20, FBXL3, FBXO32, FBXO33, FBXO42, FBXW4, FCHO2, FGD4, FGD5, FGF1, FGF14, FGF9, FGFR1OP2, FGGY, FHIT, FIGN, FLI1, FMNL2, FMNL3, FMO4, FMOD, FNBP1, FNDC1, FNIP2, FOXN3, FOXO3, FOXP1, FREM1, FRZB, FSD1L, FYCO1, FZD4, GAB1, GABPA, GALC, GALNT18, GALNT7, GALNT8, GAMT, GANC, GAREM1, GAS2, GATA6, GCNA, GDF6, GDF7, GDPD5, GEMIN8, GHR, GLCCI1, GLDN, GLI3, GLIPR1L2, GLIS1, GLT8D2, GLYATL2, GNAI1, GNAL, GNB5, GNRH1, GOLM1, GPBAR1, GPCPD1, GPI, GPLD1, GPR137B, GPR39, GPRC5B, GPT2, GRB10, GREB1, GSDME, GTF2A1, GULP1, HACE1, HAPLN1, HBB, HBP1, HEATR5A, HECA, HEG1, HEMK2, HERC1, HERC3, HEY1, HHIP, HIP1, HLF, HLTF, HMGCL, HMGCLL1, HNMT, HPS3, HS3ST1, HSD17B11, HTR4, HYDIN, ICA1L, IFT140, IFT38, IGF1R, IGFBP5, IKZF2, IKZF5, IL16, IL17RD, IMPA1, INPP4A, INPP5A, INSR, INTS3, IQGAP2, IQSEC3, IRAG2, IRAK3, IRF2, IRF3, IRS1, IRS2, ISCA1, ITGA1, ITGA2, ITGA8, ITGA9, ITGB8, ITPK1, ITPR3, ITSN1, IVNS1ABP, JAK1, JAK2, JAM2, JAZF1, JCAD, JMY, KALRN, KANSL1, KANTR, KAT2B, KAT6B, KATNAL1, KBTBD12, KBTBD3, KCNAB1, KCNIP1, KCNMA1, KCNMB4, KCNQ3, KCNT2, KCTD1, KCTD18, KCTD3, KCTD8, KCTD9, KDM1A, KDM3A, KHNYN, KIDINS220, KIF13A, KIF13B, KIF3C, KIF5C, KIRREL3, KIZ, KL, KLC1, KLF12, KLF15, KLF3, KLF7, KLHL24, KLHL27, KLHL29, KLHL3, LAMA2, LAMA3, LAMB1, LANCL1, LCA5, LCMT1, LDAF1, LDB1, LDLRAD4, LEF1, LEPR, LHFPL6, LIFR, LIMS2, LIN7A, LMF1, LMLN, LMO4, LMO7, LMX1A, LPAR1, LPXN, LRCH1, LRMDA, LRRC34, LRRC37A2, LRRC37A3, LRRC37B, LRRC4C, LRRC8B, LRRCC1, LRRK2, LTBP2, LUZP2, LYPLAL1, LYSMD4, MACF1, MAFK, MAGI2, MALRD1, MAMDC2, MAP1B, MAP2, MAP3K3, MAP3K4, MAP6, MAPK8, MARCHF8, MARF1, MARK1, MARVELD1, MASP1, MB, MBNL2, MBNL3, MBOAT1, MBOAT2, MBTPS1, MDFIC, MEAK7, MED13L, MEF2A, MEGF6, MEIS2, MEOX2, MEST, MET, METTL24, MFAP5, MGMT, MIS18BP1, MISP3, MITF, MLLT3, MME, MMP24OS, MOB3B, MPPED2, MRNIP, MTARC2, MTMR12, MTMR14, MTR, MTSS1, MTURN, MTUS1, MUSK, MXD4, MXI1, MYEF2, MYH10, MYH7, MYL2, MYO15B, MYO1D, MYO1E, MYO9A, MYOC, N4BP2L1, NAALADL2, NAB1, NALF1, NAP1L1, NBEA, NBEAL1, NBPF1, NBPF11, NBPF12, NBPF26, NBR1, NCAM1, NCKAP5, NCKIPSD, NCOA2, NDC80, NDUFAF6, NECTIN3, NEK11, NEO1, NFASC, NHS, NHSL1, NIBAN1, NIN, NINJ2, NIPSNAP2, NKAIN3, NLGN4X, NLRP1, NOX4, NPAS3, NPFFR2, NPIPA1, NPPA, NPPB, NR3C2, NREP, NRG3, NRK, NRXN3, NT5C2, NTAN1, NTM, NTN4, NUBPL, OGA, OGFRL1, OMD, OSBPL1A, OSCP1, OTUD7A, PACRG, PACSIN2, PAIP2, PALM2AKAP2, PAM, PAPLN, PAPSS1, PARD3B, PARP4, PBX1, PBX3, PC, PCM1, PCMTD1, PCMTD2, PCNX2, PCOLCE2, PCSK6, PDCD4, PDE3A, PDE5A, PDE7B, PDGFA, PDGFD, PDK4, PDLIM1, PDXK, PDZD2, PDZRN3, PEAK1, PELI2, PGR, PHACTR1, PHF19, PHF21B, PHIP, PHLPP1, PI16, PIGZ, PIK3C3, PIK3CA, PIK3IP1, PINK1, PIP4K2A, PITPNM2, PIWIL4, PKD2, PKN2, PLA2R1, PLAGL1, PLB1, PLCB4, PLCE1, PLEKHA1, PLEKHA2, PLEKHA5, PLEKHG1, PLEKHH2, PLEKHM3, PLSCR4, PLXDC2, PLXNA2, PM20D2, PNPLA7, POC1B, PODNL1, POGZ, PON2, POSTN, PPFIBP1, PPFIBP2, PPIL6, PPM1B, PPM1K, PPP1CB, PPP1CC, PPP2R1B, PPP2R2B, PRCD, PRELID2, PREX2, PRICKLE2, PRIMA1, PRIMPOL, PRKAG2, PRKAR1B, PRKAR2B, PRKCE, PRKCH, PRKN, PRKX, PRMT7, PRR16, PRR5, PRRG4, PRSS23, PRTG, PTBP2, PTGR3, PTK2B, PTPDC1, PTPN13, PTPN21, PTPN3, PTPN4, PTPN9, PTPRF, PTPRM, PTPRT, PWWP3B, QPCT, QTMAN, RAB11FIP3, RAB40B, RAD51B, RAD52, RADIL, RAI2, RALBP1, RANBP17, RANBP9, RAPGEF2, RAPGEF5, RARB, RASA2, RASEF, RAVER2, RB1CC1, RBL2, RBM45, RBMS3, REPS1, REPS2, RETREG1, RETREG3, RFLNB, RFTN2, RFX3, RGCC, RGL1, RGL2, RGN, RGS11, RGS7BP, RHEBL1, RHOBTB1, RHOBTB3, RHOU, RIMKLB, RIMS1, RIN2, RMND5A, RNF115, RNF125, RNF130, RNF135, RNF150, RNF170, RNF19B, RNF217, ROR1, RORA, RPH3AL, RPS6KA5, RSRP1, RUFY3, RUNX1T1, RXRA, RYR3, SAMD9L, SANBR, SCARA3, SCN7A, SCUBE2, SDR42E2, SEC31B, SECISBP2L, SEPTIN11, SERPINB9, SERTAD2, SESN1, SESN3, SETDB2, SEZ6L, SFRP4, SGIP1, SGK3, SH3BGRL, SH3GLB2, SH3RF3, SHOC1, SHROOM3, SIPA1L1, SLC10A6, SLC12A6, SLC15A2, SLC22A15, SLC25A27, SLC25A45, SLC35D1, SLC35D2, SLC35E3, SLC38A6, SLC39A10, SLC40A1, SLC41A2, SLC43A1, SLC44A1, SLC44A5, SLC46A3, SLC4A8, SLC67A1, SLCO3A1, SLU7, SLX4IP, SMAD7, SMAD9, SMARCA2, SMARCAL1, SMC6, SMIM14, SMOC2, SNCAIP, SNX30, SNX7, SOCS2, SORBS1, SORL1, SORT1, SOS2, SOX13, SOX6, SP110, SPATA18, SPATA6, SPECC1, SPEF2, SPESP1, SPIN1, SPINK13, SPOPL, SPPL3, SPRED1, SPRED2, SPTBN1, SPTLC3, SRD5A3, SSC5D, SSX2IP, ST8SIA4, STIM1, STK17B, STK38, STK39, STX7, SULF1, SULT1C4, SUPT3H, SUSD4, SVEP1, SWT1, SYNE1, SYNPO2, SYT17, SYTL2, SYTL3, SYTL4, TAFA5, TAPT1, TASOR, TBC1D12, TBC1D17, TBC1D19, TBC1D32, TBC1D4, TBCK, TBL1XR1, TBX15, TBX5, TCF4, TCP11L1, TCP11L2, TENM1, TERF2IP, TESPA1, TET2, TFDP2, TGFB2, THBS4, THSD4, TIPARP, TLCD4-RWDD3, TLE4, TM7SF3, TMC7, TMEM116, TMEM131L, TMEM132C, TMEM144, TMEM178A, TMEM185A, TMEM254, TMEM50B, TMEM71, TMEM8B, TMOD1, TMT1A, TNFRSF25, TNMD, TNNI3, TNNT3, TNRC6B, TNS3, TOP6BL, TP53INP1, TP63, TPD52L1, TPTEP2-CSNK1E, TRIM2, TRIM22, TRIM23, TRIO, TRMT1L, TSC22D3, TSHZ2, TSNARE1, TTC21A, TTC39B, TTC7B, TTC8, TXNIP, TXNRD3, UACA, UBN2, UBR2, UBXN2A, ULK1, ULK2, UNKL, USP40, USP53, USP54, UST, UTRN, VPS26B, WARS2, WASF2, WASHC3, WDFY2, WDR19, WDR48, WDR81, WDTC1, WEE1, WNK2, WNT9A, WTIP, XG, XPO1, XRN1, YPEL1, YPEL2, YPEL3, ZBED8, ZBTB10, ZBTB14, ZBTB16, ZBTB20, ZBTB4, ZC3H12B, ZC3H6, ZCCHC14, ZDHHC21, ZFAND5, ZFHX3, ZFP30, ZFP90, ZMAT1, ZMIZ1, ZNF135, ZNF14, ZNF233, ZNF235, ZNF263, ZNF280D, ZNF337, ZNF33A, ZNF345, ZNF362, ZNF365, ZNF382, ZNF385D, ZNF420, ZNF438, ZNF441, ZNF462, ZNF471, ZNF483, ZNF516, ZNF519, ZNF532, ZNF540, ZNF559-ZNF177, ZNF568, ZNF571, ZNF573, ZNF577, ZNF608, ZNF610, ZNF667, ZNF704, ZNF710, ZNF727, ZNF780B, ZNF793, ZNF827, ZNF83, ZNF844, ZNF846, ZNF85, ZNF98, ZRANB1, ZSCAN31

Column: NIHMS1835045-supplement-Supp_table_28_8.xlsx-control_LMNA-Gene
Genes (93): ABCC9, ABLIM1, ADAMTSL3, AGAP2, ANKRD1, APOD, ASAH1, B3GALNT1, BMP5, C1QTNF2, CARHSP1, CCDC136, CCL2, CD36, CDH6, CFD, COL1A2, CRIP1, DAPK2, DUOX2, ESRRB, FGF1, FGF12, FHL2, FSD2, G0S2, GRXCR2, GUCY1A1, GUCY1A2, HDAC9, HGF, HIC1, HSPB7, IGFBP5, IGFBP6, IL33, ITGA3, KBTBD12, KCNJ8, LAMA2, LGI2, LRP4, MEF2C, MEOX2, MGST1, MPPED2, MT-ATP6, MT-CO1, MT-CO2, MT-CO3, MT-CYB, MT-ND1, MT-ND2, MT-ND3, MT-ND4, MYBPC3, MYH7B, MYL7, MYLK3, MYOM2, NAV1, NAV3, NDUFA13, NGF, NR2F2, P3H2, PDE1C, PDE7B, PLCXD3, PNRC1, PPP1R3C, PXDNL, RASL11A, RIMS1, RYR2, SERPINF1, SGCD, SH3RF2, SON, SORBS3, SPRY1, STAC, STX16, TAC4, TECRL, TGFBI, TMEM87B, TNFRSF12A, TNNT2, TRIQK, TTN, USP46, WDR49

Column: NIHMS1835045-supplement-Supp_table_28_8.xlsx-control_PKP2-Gene
Genes (79): ABCC9, ABLIM1, ADCY6, ANKRD13D, AP3M2, AQP7, ARPC5, ASPA, AVIL, BMP5, BRD9, C1QTNF2, CCDC136, CD36, CD38, CDC42EP3, CDH2, CKMT2, COL13A1, COX6A2, CRIP1, DAPK2, EIF1B, FBXO40, FGF12, FHL2, FHL3, G0S2, GUCY1A1, GUCY1A2, GUSB, HDAC9, IGFBP5, IL33, KBTBD12, LAMA2, LRP4, MEF2C, MEOX2, MT-ATP6, MT-ND3, MTHFD2, MYBPC3, MYL7, MYLK3, MYOM2, NAV1, NDUFA13, NEBL, NGF, NR2F2, NTN4, PDE1C, PDIA5, PLCXD3, POLR2B, PURA, RASL11A, RCSD1, RIPOR2, SH3RF2, SLC16A12, SON, SORBS3, SPRY1, SRRM2, STAC, STAMBPL1, STX16, SYPL2, TCF15, TECRL, TMEM87B, TNNT2, TRDN, TTN, USP1, ZNF10, ZNF22

Column: NIHMS1835045-supplement-Supp_table_28_8.xlsx-control_PVneg-Gene
Genes (9): ADAMTS9, CD63, MT-CO2, MT-ND3, MYOM2, SNCG, SON, TPM2, TRDN

Column: NIHMS1835045-supplement-Supp_table_28_8.xlsx-control_RBM20-Gene
Genes (24): ABI3BP, AGAP2, ANKRD2, C7, CCL2, FGF12, G0S2, GADD45A, IGFBP5, LRP4, MEOX2, MT-CYB, MYL7, NAV1, NDUFA13, NGF, NR2F2, PNRC1, RCSD1, RIMS1, SGCD, SORBS3, STAC, STX16

Column: NIHMS1835045-supplement-Supp_table_28_8.xlsx-control_TTN-Gene
Genes (55): ADAMTS4, ADAMTS9, ADARB1, APOD, ARPC5, CCL2, CDH19, CFD, COL13A1, CX3CL1, DHRS7, DOCK10, EDIL3, EML1, FGF12, FN1, G0S2, GADD45A, GEM, GRIK1, GRXCR2, HGF, IGFBP5, IL4R, KBTBD12, LRFN5, LRP4, LYG2, MAP3K8, MGST1, MT-ND3, MT1A, MTHFD1L, MYOF, NDE1, NDUFA13, NTN4, PAPPA2, PDZRN4, PI15, PLA2G2A, PNRC1, PRUNE2, RIN3, SEMA3D, SNCG, SORBS3, SSBP4, STAC, STAMBPL1, STX16, TGFBI, TGM2, THAP7, ZNF10

Column: NIHMS1835045-supplement-Supp_table12_15.xlsx-LMNA_control-Gene
Genes (334): AASS, ABAT, ABCG2, ACADL, ACSM6, ACSS3, ADGRF4, ADGRG7, ADGRL3, AKTIP, ALDH1L1, ALDH6A1, ANKRD29, ANKRD33B, ANKRD45, ANTXR2, APPL2, ARFGEF3, ARHGAP24, ARHGAP26, ARL13B, ARRDC3, ASCC3, ASIP, ATAD2, ATOSA, ATP2C1, ATP6V1A, ATRNL1, ATXN7L1, B3GALNT2, BAIAP2, BBOF1, BBS7, BCL2, BDH1, BICD1, BTBD8, C11orf65, C12orf60, C14orf132, C1orf21, C5AR1, C5orf46, C6, C6orf62, CALB1, CALD1, CAPN9, CASP4, CASP5, CAT, CBFB, CC2D2A, CCDC181, CCDC6, CCDC93, CDHR3, CDK19, CDKL5, CECR2, CFAP58, CFAP69, CFAP70, CHD1L, CHST3, CHST7, CLEC16A, CLEC20A, CLHC1, CLSTN2, CNGB1, CNTRL, COL23A1, COLQ, COPS7B, COTL1, CPEB4, CPED1, CRACR2A, CRB1, DHRS3, DHX15, DIAPH1, DIP2B, DLG1, DOCK5, DPYSL2, DYNC2LI1, DZIP1, ECE1, EDA2R, EDNRA, EFHD2, ELF1, EPB41L4B, EPHA7, ETFA, ETV5, EVA1C, EXOC6, EXT1, FAM133A, FAM135A, FAM161A, FAM221A, FAM47E-STBD1, FASTKD1, FBXO42, FGD4, FGFR1OP2, FKBP5, FNDC3B, FOXO1, FOXO3, FSTL3, FUS, GABRB1, GALNT2, GAS2L1, GAS7, GBF1, GCNA, GDAP1L1, GEN1, GFOD1, GK5, GLRB, GPR173, GREB1L, GRK3, HACL1, HBA2, HBB, HDAC7, HEG1, HEPH, HNRNPC, HSD17B4, HSPG2, HSPH1, HYAL4, ICA1L, IGF2R, ILDR2, INTS2, IP6K3, IQSEC2, JAK1, JAK2, JARID2, KATNIP, KCNAB2, KLF15, KLF9, KLHL3, KLHL36, KRABD3, LDLRAD4, LEPR, LIN52, LIN7A, LMOD1, LRRCC1, MADD, MAP3K15, MATN2, MBOAT2, MFAP3, MIPEP, MKNK2, MPP4, MRAP, MTM1, MTMR14, MTUS1, MXRA7, MYLK, NAIP, NCKIPSD, NCR3LG1, NECAB3, NEDD9, NEK3, NEURL1B, NF2, NFASC, NFE2L1, NFS1, NHLRC3, NME5, NOTCH2, NPHP4, NPPA, NPPB, NXPE3, OAT, OSBPL11, OSBPL1A, OSBPL6, OXCT1, P3H2, PARD3B, PARVA, PCDH9, PCNT, PCSK5, PDCD4, PDE3B, PDE7A, PDLIM1, PDZD2, PDZD9, PEBP4, PGAP2, PHLDA1, PHYHD1, PIK3IP1, PIP4P2, PKD2, PLCE1, PLEKHA2, POGLUT1, PPM1B, PPP2CB, PPP2R3C, PREP, PRICKLE2, PSMA1, PSME4, PTCHD4, PTPN1, PTPN14, PTPRM, PWWP3B, QSOX1, RAD21, RANBP17, RASAL2, RBL2, RFNG, RHOBTB1, RIDA, RMDN2, RNF217, RORA, RPGR, RPS6KA2, RRAS2, SAMD12, SAMHD1, SCGB3A2, SERPINB6, SGCE, SHC4, SHOC1, SHQ1, SLAIN2, SLC13A4, SLC15A4, SLC22A23, SLC25A12, SLC25A29, SLC4A7, SLC66A2, SLC6A6, SLC7A8, SLC9A5, SLC9A7, SMAD9, SMC6, SNAP47, SOCS1, SOCS2, SORT1, SOS1, SOS2, SPATA31G1, SPIN1, SPMIP6, SPOCK1, SPRED1, SPRED2, SRCIN1, STAT4, STRBP, SUN2, SYNE2, TBC1D1, TBC1D8, TBCE, TBPL1, TFDP2, TIMD4, TMEM185A, TMEM232, TMEM43, TMEM71, TMTC1, TMX4, TRPC1, TSC22D2, TTC39C, TTLL7, UBR4, ULK1, UNC80, UPP1, URB1, USP53, UST, VCL, VSTM2L, WASHC2A, WNT9A, XPO1, XPR1, YAF2, YBX2, YBX3, YPEL1, YWHAG, ZBTB16, ZDHHC14, ZMAT1, ZMIZ1, ZNF106, ZNF189, ZNF274, ZNF528, ZNF678, ZNF827, ZNF844, ZRANB1

Column: NIHMS1835045-supplement-Supp_table12_15.xlsx-PKP2_control-Gene
Genes (119): ACSS3, ADGRF4, ADGRL3, AKTIP, ALDH6A1, ANTXR2, APPL2, ARHGAP24, ARHGAP26, ASIP, ATAD2, ATOSA, ATP2C1, ATRNL1, BCL2, BMP2K, C1orf21, C6, CBFB, CCDC93, CDK19, CDKL5, CECR2, CLSTN2, COL23A1, COTL1, CPNE8, CREBRF, DHRS3, DOCK5, DPYSL2, EIF4EBP2, ENAH, FAM135A, FAM13C, FASTKD1, FBXO42, FKBP5, FNDC3B, FOXO1, FOXO3, GBF1, GDAP1L1, GREB1L, GRK3, HBA2, HBP1, HEG1, IGF2R, IL6ST, INSR, IP6K3, JAK2, KANK1, KLF9, KLHL36, LIN52, MBOAT2, MOGAT1, MTM1, MTMR14, MTUS1, NFE2L1, NME5, OSBPL11, PARVA, PDCD4, PDE3B, PDE7A, PDZD2, PHLDA1, PHYHD1, PLCE1, PPARA, PPM1B, PTPN14, PTPRM, PWWP3B, RANBP17, RBL2, RERGL, RIDA, RMDN2, RORA, RPGR, RPS6KA2, RRAS2, SAMHD1, SHC4, SLC16A14, SLC25A12, SLC25A29, SLC2A12, SLC7A8, SNCA, SOS1, SPINK1, SRSF6, ST8SIA5, SUN2, TBC1D8, TDRD9, TMEM164, TMTC1, TTC39C, UPP2, USP53, VCL, VWA5B1, WASHC2A, WNT9A, XPR1, YAF2, YBX3, ZBTB16, ZNF106, ZNF189, ZNF578, ZRANB1

Column: NIHMS1835045-supplement-Supp_table12_15.xlsx-PVneg_control-Gene
Genes (45): ABCG2, ABTB2, ANKRD33B, ARHGAP26, ATRNL1, BCL2, C1orf21, C5AR1, CASP4, CREB5, DHRS3, DLG1, DOCK5, DPYSL2, EXT1, FAM13C, FKBP5, FNDC3B, FOXO3, FRMD7, FRY, FSTL3, GABPB2, GALNT18, HYAL4, INPP4B, INSR, MAP2, NPPB, PDE8B, PKD2, PLCE1, PM20D2, PROM1, ROR1, RORA, SPAST, ST8SIA5, TMEM71, TWSG1, USP53, VCL, XPR1, ZDHHC14, ZNF41

Column: NIHMS1835045-supplement-Supp_table12_15.xlsx-RBM20_control-Gene
Genes (231): ABCG2, ACADL, ACSM5, ACSM6, ACTA1, ADGRL3, AKTIP, ALDH1A2, ALDH6A1, APPL2, AQP9, ARHGAP26, ATAD2, ATOSA, ATP2C1, ATRNL1, ATXN7L1, B3GALNT2, BBOF1, BBX, BCL2, BEX1, BICD1, BRCA1, BTBD8, BTBD9, C14orf132, C1QTNF7, C1orf21, C5AR1, C5orf46, CALB1, CBFB, CC2D2A, CDHR3, CDKL5, CFAP70, CHGB, CHST3, CLEC16A, CLHC1, COL16A1, COL23A1, COTL1, CPED1, CREB5, CREBRF, CSPG4, DAAM2, DIAPH1, DIXDC1, DLG1, DOCK5, ECE1, EDNRA, ENAH, EPB41L4B, EPHX2, ERI2, ERLEC1, ERO1B, EVA1C, EXOC6, FAM117B, FAM13C, FKBP5, FLNB, FMO4, FNDC3B, FSTL3, FUS, GALNT18, GALNT2, GAS7, GCSAM, GDAP1L1, GEN1, GNG12, GPHN, GREB1L, GRIA3, HBA2, HBB, HBP1, HIPK2, HLA-DMA, HMGN1, HSD17B4, HSPH1, HVCN1, HYAL4, HYCC2, ICA1L, IGF1R, IGF2R, IL18, IL7, INPP4B, JAK1, JAK2, KATNIP, KCNAB2, KDM3A, KLHL3, KLHL36, LDLRAD4, LENG8, LMLN, LMOD1, LMTK2, LRRC1, LRRC4, MBNL1, MBOAT2, MLLT3, MT-ATP6, MT-CO1, MT-CO2, MT-CO3, MT-CYB, MT-ND3, MT-ND4L, MT-ND5, MTM1, MTMR14, MTUS1, MXD4, NAALADL2, NEURL1B, NFATC2, NPHP4, NPPB, NRG2, NSUN6, NXPE1, ODF2L, OGT, OSBPL1A, OSBPL6, OSBPL9, P2RY14, PABIR3, PAG1, PALM2AKAP2, PCDH9, PCNT, PDCD4, PDE3B, PDE8B, PDLIM1, PDZD2, PHF21B, PKD2, PLCE1, POGLUT1, PPM1B, PPM1E, PPP1R42, PRIMA1, PRXL2A, PSMA1, PSME4, PTPN14, PWWP3B, RAD21, RANBP17, RBL2, RHOBTB1, RNF19A, RNF217, ROR1, RORA, RPGR, RPS6KA2, RTN4, SAMD12, SAMTOR, SAP30, SCGB3A2, SGCE, SHOC1, SLC1A3, SLC25A21, SLC25A27, SLC28A2, SLC44A1, SLC6A6, SLC7A2, SLC7A8, SLC9A7, SLC9C1, SMC6, SOBP, SOCS1, SORT1, SPINK1, SPINK9, SPOCK1, SRCIN1, SRPX, ST8SIA5, STX2, SUCLG2, SYNDIG1, SYNE2, TBC1D9, TLE4, TMEM185A, TMEM71, TMTC1, UACA, UBE2S, UNC80, UPP1, URB1, USP53, USP6NL, VCL, VTCN1, WNT9A, XPR1, YBX2, YBX3, YWHAG, ZDHHC14, ZMIZ1, ZNF189, ZNF423, ZNF578, ZNF827, ZSCAN29
